Source: Rummagene, which extracts columns of genes from supplementary tables. Genes are given as human symbols even where the study used another organism, and not in the table's order.

Genes (8): CLEC5A, THBD, TREM1, ABL1, SDC4, ITGB2, MMP10, SPON2
Column: v1.xml-Table_2-AD_vs_CON_panel_n_425

Genes (9): DDC, FLT4, ITGB2, MMP7, PTK7, THOP1, ABL1, GZMB, ENO2
Column: v1.xml-Table_2-Unnamed_6

Paper: PMC10292920
